Paper: PMC4646970
Source: Rummagene, which extracts columns of genes from supplementary tables. Genes are given as human symbols even where the study used another organism, and not in the table's order.

Column: fmicb-06-01283.nxml--Gene_name
Caption: Table **1**  Quantitative real-time PCR primers used in this studyTLR3TLR7RIG-IMDA5LGP2IL-1βIL-2IL-6IL-8IFN-aIFN-βIFN-rMHC-IMHC-IIGAPDH
Genes (9): DHX58, GAPDH, IFIH1, IL1B, IL2, IL6, RIGI, TLR3, TLR7
